Paper: PMC5753586
Source: Rummagene, which extracts columns of genes from supplementary tables. Genes are given as human symbols even where the study used another organism, and not in the table's order.

Column: v1.xml-Table_1-Receptors
Genes (8): CD27 CD40 TNFRSF11A TNFRSF12A TNFRSF13C TNFRSF1B TNFRSF4 TNFRSF8
